Paper: PMC9589293
Source: Rummagene, which extracts columns of genes from supplementary tables. Genes are given as human symbols even where the study used another organism, and not in the table's order.

Column: fmicb-13-994512.nxml--Unnamed_0
Caption: MYH3 and FHAD1 at 24 hpi, and SAMD8, HERV-K104, and ZSWIM8 at 48 hpi (**Table 2**)  MRC-5 proteins dysregulated ≥1.4-fold by OC43 infectionGeneCASP8AP2CEP128COX7CRSAD1ATP2A3TMUB1RTTNACTR3BALBZNF227RAG1EXT1TBC1D8ALKBH5DHX40SCDSQLEBST1ISOC2ARFRP1C17orf80MSMO1TMEM119RNF24CDC20FRYCCDC146MYH3FHAD1MAP4K3MX1THY1RNF130DDAH2FABP3SQSTM1FASNARL2BPTCEAL7ZNF132DEF6APOBEC3DZSWIM8SAMD8HERV-K104KDM6ATAF6LAKR1C1SECTM1PDCD4RFTN2PSMB3AGTPEX13CD320NQO1HBA1SOD2AKR1B1HSPB1PKMUBE2OKIAA0513CYP1B1SAR1AGSTM2PIRNFATC4RPAP1PLIN2KIAA1467LPIN1TKTTOP2APTX3INCENPKRT9
Genes (76): RPAP1 PEX13 ZNF227 ARL2BP TAF6L PKM ZSWIM8 SCD TOP2A TKT ARFRP1 KRT9 RNF130 INCENP ACTR3B AGT ISOC2 MYH3 DEF6 MAP4K3 FABP3 EXT1 ZNF132 ATP2A3 DHX40 MTNAP1 HBA1 SQLE HSPB1 RSAD1 PTX3 UBE2O LPIN1 FHAD1 TBC1D8 ALKBH5 TCEAL7 FAM234B CCDC146 SOD2 BST1 KIAA0513 PIR SAR1A FASN NFATC4 COX7C SQSTM1 PDCD4 TMEM119 CEP128 MSMO1 RAG1 THY1 APOBEC3D SECTM1 PLIN2 AKR1C1 CDC20 RFTN2 GSTM2 KDM6A CD320 PSMB3 DDAH2 RNF24 NQO1 CASP8AP2 RTTN ALB TMUB1 FRY SAMD8 MX1 AKR1B1 CYP1B1
